Paper: PMC5738153
Source: Rummagene, which extracts columns of genes from supplementary tables. Genes are given as human symbols even where the study used another organism, and not in the table's order.

Column: 13073_2017_497_MOESM2_ESM.xlsx-GeNetsCommunityMembership-geneName
Caption: Additional file **2**  Supplementary Tables. This file consists of long supplementary tables. (XLSX 13200 KB)
Genes (373): TRIM8 SDCBP2 LEO1 FOXP2 TRERF1 RAC1 CREBBP RPL11 FKBP11 H1-4 CHAMP1 RPS14 HDAC7 TTF1 CNOT3 ERBIN YWHAG SMPD2 PKM BRINP2 SMARCA2 KCNB1 OTX1 KMT2E ATP5F1C PHF12 CAMK2A RPL8 GNAI1 MYH10 RAI1 MAPK1 AGO2 SYT1 HECTD4 NSF CERT1 TNRC6B ZBTB18 TBL1XR1 H2AC6 SETD5 RANBP17 RPL10 TMPO SLAMF1 KDM5B SCN2A FBXO11 CYP27C1 QRICH1 HECW2 PCCB GLI3 RPL3 TRAF7 LAMC3 FOXO1 ARID1B BNIP1 PIN1 PRKAR1A ATP8A1 RARS1 TNPO2 PIK3AP1 PPP1CB NEDD9 RPLP0 CHD3 BNC2 CHD4 IGF1R MEMO1 CDK5R1 BSN ASXL1 RBM12 ANK2 PHF21A TUBB SCN8A OGFOD3 KCNQ2 RAB3A SS18L1 RPLP2 VAMP2 RPL35A ILF2 NFIX FOXP1 PKLR UBQLN4 TUBA4A TCF4 RARA TCF12 BCL3 ARID2 RPS16 PRR12 CACNA1C KCNH1 CHMP2A RPL7A SHANK3 CACNA1E TAL1 ADNP RPL4 SF1 OTX2 KMT5B SRSF3 PRDX2 RANGAP1 AKAP9 CSNK2A1 SETBP1 HROB NSD1 ZC3H4 TUBB4B HIC1 PTEN GRIN2A SLC17A7 KDM2B PRG3 PUM2 SIN3A KCNS3 HIVEP3 DYRK1A PURA RTN1 DLG4 PUF60 GALNT18 GABRA1 GOLPH3 PSAP SYNGAP1 NPM1 SATB2 TAAR2 SRCAP NOBOX MEIS2 RPSA2 SLC1A2 PRKACA SLC35E3 FCRL6 PPP2R5D TCF20 ETNK2 WAC RASIP1 LRRC3C DNAJC6 EIF4A2 RPL26 PSMD2 C1orf56 PRKACB KATNAL2 GMPPB PPARG GATAD2B ASXL3 MYH13 PACS1 EFTUD2 ZFHX3 STXBP1 EGFR NCKAP1 TCF7L2 NSD2 KMT2A TGFB2 DIP2A GCN1 CUL3 RIMS1 RIOK3 NOS1 ENO1 TMPRSS12 PAXX MRS2 FBXL4 DISP1 WNT7B NCOA2 ASH1L NUDT17 FETUB NFE2L2 BCL11A LAMB1 SLC6A1 MBD5 SMARCA4 CTCF H2AC8 RPL18A SLC2A1 TMEM26 KAT6A MED13L SETD2 SCYL1 KIF11 HS3ST4 COA7 B3GNT4 EXPH5 ZNF248 ZBTB7A CEP85L SNRPB2 GRIN1 ACTN2 SLC12A2 ASIC2 TLK2 PIGS TIFA TAB2 DLGAP1 HK1 WDR26 BRPF1 BCLAF1 RAB11B FOXG1 AGO1 PPP5C G3BP1 EBF3 RPL27 TUBB2B FBXO41 RUNX1 RPL6 PRPF40A PHIP GABRB2 GABRB1 HEMK2 MAP2K1 CAMTA1 HSPA9 CTNNB1 SET GABBR2 GNAO1 LZTR1 SORBS3 VEZF1 STX1B ANKRD11 SNX11 BAZ2B MYT1L MINDY2 POGZ EMILIN3 EP300 FOSL2 HSPA5 SMARCA5 CHD7 EEF2 CLDN5 PRKCG H2AX SON CHD2 CAD DNMT3A PHF2 MAP2 CLTC SETD1A VCF1 PPP2R3A C1QTNF6 RGS14 CACNA1A EHMT1 MN1 VPS37A RBM45 RAB11A MEF2C SCN1A UNC13B MYH9 PAX5 PCDHA13 NOC4L HNRNPU DHDDS HIVEP2 GDI1 AHDC1 GABRB3 MFN1 KAT6B DLG1 RHOG GAPDH MAP4K4 CTNND1 ARID1A DDX3Y C5orf22 WDFY3 KANSL1 CACNA1B PPP3CA DOP1A LARP4B POU3F3 AKR1C4 GRIN2B EBF1 ZNF614 AP3S2 STX1A HNRNPK CHD8 PPM1D TBR1 KCNQ3 FOXP4 ASCL1 ATP6V1B2 NAA15 ANKRD50 LRRC4 PSD3 LHFPL4 AIFM3 RAB37 EEF1A2 KDM6B CACNA2D3 RPS17 AUTS2 USP7 MAST1 MMP27 HSPD1 STX4 ZFYVE26 SPAST CELSR1 TSPAN4 TJP1 PRKD1 PHTF2 SNAP25 TRIP12 TNPO3 RAB5C NRXN1 DSCAM GIGYF1
